Source: Rummagene, which extracts columns of genes from supplementary tables. Genes are given as human symbols even where the study used another organism, and not in the table's order.

Genes (2491): EMILIN1, NAA30, PSTPIP1, MINPP1, FZD5, GIMD1, PDGFA, SLC2A1, MIPOL1, QSOX1, DCT, MTX3, ARRB2, DCLRE1B, OIP5, STPG1, TEX9, RARA, PRXL2B, CENPL, SFTPB, IGSF3, MAPK14, STAG3, LIN9, ZNF829, SH3BGR, SLC35A4, RNF39, MCM10, PTPN4, DAB2, CD164L2, DUSP12, FLT1, SLC7A7, CDH22, DPP4, MMD, CYP27B1, HSPA6, GPR75, BACH2, CRYL1, LTBR, MDFI, PDE4B, SERP2, KIF1C, NANS, DDIT3, AAGAB, DTX3, SAPCD1, CCL3L1, ELMO1, NFASC, GBX1, VWA2, MYBPH, PTGER2, PLEKHG5, DHRS11, KBTBD12, P2RX1, KIF3C, TMEM98, SERHL2, SLC1A3, SEMA3C, MRPS6, TRHDE, MAP2K3, SCNN1B, TPST2, LPCAT1, FGF11, ELL2, FGD3, ZDBF2, C3, CELSR3, TMEM167A, THBS1, SKA2, ANKS1A, HYCC1, CCDC186, CDON, HERC5, SHTN1, PDC, ZSCAN30, RAPGEFL1, RUNX2, KTI12, SIT1, SMC1B, BCL7A, GUF1, ITPK1, CHD5, PURG, C3orf38, MYO9B, RNF152, WNT10B, EPAS1, SLC48A1, NUMB, CA11, PTPRR, CISH, DNAAF11, TAC1, TMEM170B, BRPF1, ELL3, TEX30, TMEM67, ADGRG3, SORBS1, TPPP, PPT2, KLHL8, HS1BP3, SIDT2, SYNGR1, PRAM1, SAMD3, CD6, CLGN, SYT3, AFAP1L2, EBI3, HTR1B, DUSP15, HOMER1, CENPK, GLUD1, STAU2, CCNG2, TNFRSF1B, PPT1, SNTB2, KLHL28, CENPH, SEZ6, MMP25, CDSN, MTURN, ZNF382, ZNF385A, CDS1, STK38L, GADD45A, GUCY1B1, CARMIL1, ABCA4, HJURP, SLC16A5, PLAGL2, POLD1, LAPTM5, NOD2, SOX12, PAWR, SYTL3, DBNDD2, LDLR, KCNIP3, TIMD4, MBTD1, SERPINI1, FKTN, KCTD16, CCNF, STMN3, ZNF703, TMEM42, UBTD1, GPR34, LYSMD3, DNMT3B, CLUH, CDH16, PHACTR1, AMN1, FCRL4, AGGF1, CACFD1, SLC2A8, MIER2, CFAP44, DRC2, SCAMP4, METTL21A, NR1D1, MIMS2, ENPP1, GALNT15, CCNA2, EEIG1, AP1S3, BEX3, SPMIP1, IKZF3, LTB, DOCK9, UBASH3A, LHFPL2, SLC35A5, DUSP7, CCR7, FABP7, SOX4, RFTN1, PUS7, HSPA4L, CD8B, EFHD2, ANTXR2, KCP, PET117, IQCB1, ZBED2, ST14, SYCE1, PEX11A, SH3PXD2B, TRIM14, METTL24, TRIM59, PLB1, ITGB2, PIK3CB, NCS1, ACTN4, SUSD3, JCHAIN, SCRN3, FAM110B, WNT2B, MTERF2, PLEKHG6, EMILIN2, KHDRBS3, PCLAF, KCND1, RAP1GAP, APOLD1, PPL, NDUFA5, YIPF6, ASAP2, SELENOS, TUBB2A, ZNF260, TCN2, PCCB, METTL4, POU2F2, TSPAN32, CD247, SPNS3, HYCC2, PTGS1, CAPSL, PRKDC, FCER1A, DNAAF2, HFE, ANKRD29, MTA3, TNNC2, CMTM8, IL16, DGKG, DVL3, ACOT6, P4HB, ELOVL7, THRA, MORC4, C13orf46, MYOCD, KIF7, C19orf38, F7, FILIP1L, EHD1, RAB26, OSBPL3, EFNA2, EPHB2, EBF1, PRMT2IP, PML, ARHGAP32, ARHGAP29, CKS1B, RORA, PON2, RNF144A, ARHGAP18, RND2, SPOCK2, FAAP20, HLA-DRA, TNF, SOCS4, SASS6, TNNI2, ATAD5, FMNL3, SSBP3, RGS1, NCF1, LRMDA, MED30, CTNND1, C12orf76, PAK1, HELLS, SH3GLB2, TANC2, F2R, ARMC9, FAM110A, PARVG, BCORL1, TXNIP, CCL25, EPGN, CTSD, IL2RG, DHTKD1, TIA1, DUSP16, GSTM3, COX20, TTC9, SYNE2, REC8, TJP3, AP1AR, GAREM1, H2AC20, SLC20A2, ARPIN, TTYH1, VAMP7, HSPB1, SNX20, PTPRO, PMS1, MEIS1, BEX1, GABRA3, SLC22A17, SLC8B1, MINDY1, CERS4, OLFML2B, IFT140, BHLHA15, IFT25, PLA2G2D, DTX4, MYOM2, SLC9B2, GOPC, SERINC5, ARID3B, RASGEF1A, TMEM17, MRM1, CSF1R, MKNK1, APLF, MLXIP, RBAK, CDKN3, PDE4A, GRIK4, CYP2R1, HCN3, SANBR, KIF16B, ZNF471, HRH4, ATL2, ATG16L2, FGFR1, SASH1, DNAH14, RAVER2, DUSP4, ZSCAN31, IRF7, SCOC, TTC22, PTCH1, ADCY7, ATP13A2, PLAGL1, DRC8, RPRD1A, TRIM3, LAG3, P2RY14, NMRAL1, AFF2, EPSTI1, VXN, ANKAR, ZMPSTE24, KIAA2012, HDC, TRAF7, PRSS23, PLAAT3, MTHFD2L, TLE5, HTR7, GUCY2C, SMARCAD1, CCDC39, AASDHPPT, TLE2, DNAI1, ATRNL1, DOCK6, PPRC1, TLR4, HPCAL1, ARHGAP8, SCG5, NKG7, RPS5, KIAA1549L, RRAD, MTERF1, PLXNB1, UBASH3B, TGM2, SHANK2, YIPF3, MTUS2, BAHCC1, GNAI1, TNFSF11, SND1, KIF11, GGH, GPD1L, AQP3, SLC38A7, UBE2W, USP45, TPM1, S100A12, RHOBTB2, COL13A1, IRAK2, BTG2, DDX4, PCNX1, RBM41, AKAP7, ITGA2, MARVELD2, PLOD1, PCBP1, CRYBB1, EIF4EBP1, NCKAP5, MCF2L2, EHD4, FREY1, ITPKA, PAG1, TMCC2, TRAK1, PTS, PAX5, PEAK1, ACKR3, ARL4A, ADCY3, FZD7, DACT3, DLEC1, ASL, IPMK, MT1F, RAB39B, HEG1, BLNK, UST, SHFL, ZBTB44, ATP9A, PID1, PRX, PMP22, PCDHGA6, H2AX, INAVA, STON2, GPR183, SMIM35, MRTFB, TNFSF8, DIP2C, PTPRF, KIAA1217, PTGER3, UBE2E2, FHL3, MFNG, RGS10, ACTA2, CLTB, TFEB, APBB1, FPGT, PKIB, ABLIM2, RNF222, ZNF510, TERF1, CDK18, MOB3C, CDK17, LTBP2, LRRC32, GFI1B, TSPAN3, ZNF226, INAFM2, LRRC27, ZNF286A, LIMK1, TMEM25, ERGIC1, GARIN3, KIF23, BSPRY, ACVR1B, TYW5, MBOAT7, PMEPA1, ESYT3, EPB41L4A, TMEM41B, COL5A1, AOX1, ITPRIPL2, CLN8, RGS6, ARPP21, GALNTL5, TNFAIP8, CYP2S1, CXCR5, GIT1, ZNF391, TNFRSF25, JAG1, CD72, CNKSR2, ELOVL4, EXPH5, TMEM223, BMF, MYBL1, PYCR1, RABGAP1L, CHRNA2, PPFIA2, TNFRSF1A, UPP1, TDRD1, C3orf52, IGF2R, PARD6G, FER, C8orf58, DDR2, MPEG1, XCR1, MBD6, B3GNT9, NEK6, CD4, SGTB, ODC1, ZFP2, BCAS4, EFNB2, NETO2, KDM6B, FAM13A, NT5E, RAMP1, KLHL26, SIN3B, CAVIN1, TPX2, ST3GAL5, LRRC8E, SPIB, CTNNBIP1, ZSWIM2, NRP1, ZMYM1, PTGR2, SLAMF8, FMNL1, C2orf66, DPYSL2, MR1, HR, KIAA1958, MOV10, AFF1, SYPL1, CACNA2D2, TPCN1, FANCM, B3GAT2, SAP25, SLAMF6, CCND1, RAB44, CASKIN1, MAP3K3, SLC22A16, LBH, IGFALS, COL24A1, ORAI2, SEMA5B, SEPTIN8, PSAP, RAB39A, HAX1, TEX26, SOCS2, SPPL2A, GTF2IRD1, DNER, OTUD7B, COL4A4, FBXL17, CFAP73, EXOC6B, VDR, FMNL2, TRAF3IP2, KNTC1, DHX58, DCHS2, MINK1, CCNJ, BCAR3, CORO2A, NIPAL1, GABRB1, IQSEC2, SLAMF1, MANEA, DAAM2, GNPDA2, EEPD1, PPP1R9A, C19orf47, CD109, ZNF605, SPINT2, TUSC1, MYORG, BOC, MYT1L, USP31, ARHGEF26, ALOX5AP, CDCA7, B4GALT6, CTRC, ADCY4, ZMYND10, CUX1, FAM43B, DBN1, ARL8A, CARF, ADAM11, RMC1, CEP55, SMAD6, TBXA2R, SLC22A23, DUSP6, SLC6A6, CACNB3, HIC2, RASGEF1B, FOXS1, TESPA1, TES, TVP23A, ANO9, PCSK4, SETBP1, TROAP, FOXP4, C1orf54, RIN3, PLEKHO2, ZNF197, KLF8, ZFHX3, HBEGF, MISFA, SLC4A10, ZKSCAN4, CDIP1, ASB1, TMEM263, ABHD15, ADAMTS12, GPR82, MFHAS1, SNX7, PPP3CC, SCN2B, LAMP2, MYO6, IL27, MTBP, MED15, RGN, CIAPIN1, ERCC6L, BSCL2, VGLL3, AMIGO3, PARP16, HES4, ADGRG5, SOAT1, HTR4, MME, PDRG1, BBS7, MAPK12, TUB, ICAM2, CD5, SH3BP2, PTGDR, DNA2, GNB4, EXOC5, IL1A, FGFR3, CLIC4, ZNF569, SLC43A3, BBC3, ANKRD45, REEP2, CD207, TMEM267, MCCC1, CYFIP2, LDOC1, GFOD2, FABP5, HS3ST1, OTUD1, CDH1, ZRANB2, CDC42BPA, GPR162, FST, TRIM21, DACT1, CCDC85B, SNX33, APC2, CKMT2, CASQ1, ADAMTS14, ZBED5, MSH2, DNASE1L3, CNNM2, CD274, TAS1R1, SCNN1A, RAB27B, PIK3R2, SGO2, SLC5A4, ZNF580, CHODL, ZBP1, CHL1, MAD2L1, MIA, ATP1A4, RPS6KA5, MTTP, SORBS2, EPOP, CDC42BPG, ZNF521, VASH1, TIPIN, OR51E1, ENHO, MYZAP, CLEC17A, ZNF892, COL18A1, NENF, GKAP1, ZNF84, FAT4, ETFRF1, GREB1L, CABYR, ST18, PVRIG, SPON1, ANGPTL1, CLN5, ARMCX6, CIART, ABHD16B, ADGRB1, SLC12A7, CMTR2, CPNE3, CTSA, SCN4A, RARRES1, CTBS, L2HGDH, ZNF470, HOXA5, NPC2, THNSL2, FAM133A, KIF3A, CDC37L1, SLC19A2, CDC42EP2, UBE2E1, NLRC3, TSNAX, FAM81A, FANCD2, MESP2, FKBP1B, IPCEF1, MPDZ, SH3RF2, DTX1, CSRNP1, PALLD, DLG3, DHX34, GPR161, BNIP3L, CXCR3, MEDAG, ZBTB46, NDUFAF8, GM2A, RAB23, VCAM1, AGPAT4, IL33R, SLC23A1, ARHGAP26, ABCA8, FAM110C, NALF2, CEP112, FBN1, AKR1B1, ARMH4, TMEM106B, ABCA9, WDR19, P3H4, ZNF570, WRN, MKS1, CLIP3, FADS3, YAP1, FLNB, PRXL2C, JAK3, FIZ1, YEATS4, GMFB, NHSL3, GXYLT1, TOR2A, NCAPH, TRAM1, GALNT7, PPM1J, SEPTIN5, MAP1LC3C, MX1, LIMA1, NEBL, LGI4, COBLL1, TENM2, TBX10, NCF2, GPC3, RASL10A, MS4A1, EFNA1, RAI1, SPACA3, TICAM1, CFAP54, AKTIP, NFKBID, PDE7A, ZBTB47, TBC1D19, LMBR1, SP7, PORCN, MYBPC2, AUTS2, MAGI2, P2RX4, GRK4, CIAO3, EEF2K, CADM1, EGFL8, SMPD3, ZNF641, CMTM5, ZNF248, CELSR2, CD1E, SLCO5A1, PLVAP, DST, PLXNA4, DDIAS, LIN7C, ARL2BP, TSPAN11, IHO1, REEP3, PASK, HIPK4, SLC5A3, MAMSTR, EMB, MMP9, HYAL3, BMPR1B, ARLN, ETNPPL, DTX3L, ASPA, ARAP1, CHADL, CBX6, UPK3B, HID1, ENTREP1, ERG, MYOF, HORMAD1, ZAN, TRIM2, PC, NFATC2, TMEM168, MCRIP2, HLF, CCL22, DNAL1, ZNFX1, TMEM92, TSPAN33, KIAA0930, SLC16A14, SLC35F2, IFI44, AMPD3, PYCARD, DENND1A, SLC22A15, CNFN, CREB1, FASLG, RPA3, BTG1, GAS2L2, INPPL1, TFCP2L1, PFKFB3, MN1, CASS4, CAVIN2, IDNK, PLEKHA6, MCU, RP2, SLAMF7, PARP3, VAV2, BAIAP2, DNPH1, ATXN1, VPREB1, NR4A2, LINGO4, OTOF, TGFBR2, TPD52, PPP4R1, TMLHE, ZNF25, MZB1, PKDCC, FBXO6, TAMALIN, PRKAG2, C8orf34, FNBP1L, ZNF546, CGRRF1, INTU, PIEZO2, ARHGEF3, BAMBI, NUBP1, KCNG2, PHEX, C19orf81, KCTD12, ADORA1, DSP, NCKIPSD, RYR1, PLAU, DDIT4, RAP2C, SEMA4F, DND1, FAM78A, CAMTA2, TMEM86A, VKORC1, FGB, NOTCH4, ZNF687, DTX2, PTPRB, ZFP92, ARL14, TSPEAR, MMS22L, MPL, CRHBP, C9orf85, DERL3, SSC4D, SLF1, FAM241A, PLA2G7, JUP, FAM237B, POLN, DNAJC24, TLR3, SLA2, MMP14, CD24, RHOBTB3, TNS3, TNIP3, ARSB, GBP1, BUB1, DEUP1, SLC22A4, PLXNB3, CPD, ARHGAP25, ADRB2, MAPKBP1, KIF20A, PRRG1, CTIF, PSME2, ABCB10, CHDH, APH1B, NFKB1, ZC3H12C, FAM76B, SPATS2, FAH, DYNC2H1, HTRA1, MAGIX, CENPI, AVPI1, SSH3, RAP1GAP2, TSLIG3B, XPNPEP2, LTBP3, ZFPM1, PARP9, GPR31, PAQR5, NAAA, MIS18BP1, TBXAS1, TCF4, ITGA4, PLD1, ADORA3, MAP3K9, AKNA, DNAAF9, AQP11, GPR45, TMEM82, RALGPS2, TCF7L2, TMEM204, EPCAM, NCOA7, ARVCF, APC, BNC2, DSE, SERPINB9, ZDHHC2, CD38, EIF5A2, MARCHF10, HTD2, SPECC1, MYO10, RSBN1, GIPR, LRP2BP, GALT, TMEM88, ZNF662, WNT9A, CRLS1, KLF6, IMMP1L, CYFIP1, LONRF3, GCSAM, LPIN3, FOSL2, CA12, TTLL7, MELK, ATP6V1G3, C1QB, TRIM65, IRF5, ARHGAP31, F5, BAG3, HABP4, SDHAF4, TNFAIP3, STX3, ALG6, LZTFL1, SYT14, RETREG1, CACNA2D4, BMPR1A, PFKFB4, DOK2, ACVR2B, ME3, MACF1, RASGRP1, RGL1, RBPMS, TMCC3, CRYZ, GRK5, ZFP30, SMCO4, KCNJ3, STX17, PRKAR1B, DHX36, CCR5, MPO, GPR174, SERPINE3, ZSCAN12, JCAD, DACH1, SLC9A3, SLC1A4, SUCO, GPN3, LCP2, GPC1, DIPK2A, SIRPB2, CHSY1, PPM1F, MCF2L, NTRK1, RHOB, POGLUT3, CDK1, TIMP4, PIWIL4, HSPG2, EPB41L5, RPS6KA2, ORMDL1, SNX18, SLC35A3, LRRCC1, CBX8, LMBRD2, TMEM151B, TMC1, SLITRK5, PBX4, ZNF697, NADSYN1, TAF13, ANGPT4, DNAJB5, BRI3BP, DNTT, XPO1, ZNF704, SLC2A13, EFCAB12, ACOT11, NCR1, TUBA4A, SRP19, HEYL, OASL, CLCF1, GPR155, FAM89A, SORT1, CXCL14, RFX1, RHEBL1, ABTB2, ZNF583, FAM221B, PTK7, CHST15, MRPL38, ZDHHC21, SLC10A1, KCNAB2, ANKRD55, BYSL, ARMCX4, STX19, HDHD3, NUDT6, NOTCH3, MTCH1, CETN3, TMEM139, MMP2, CXXC5, PLIN2, AKAP19, HS3ST2, CSNK2B, GTSF1, RAB11FIP3, SGCB, CEP192, MDK, AGR2, CARMIL3, NAGA, TAL1, GAPDHS, BEND5, CDH2, DLG2, ATOSA, INHBA, TGFB1, RASSF8, PLK3, TMEM43, FRMD4A, PPFIBP2, RAB37, CRTC1, IL1R1, SLAIN1, FBXL8, ST3GAL6, HAPLN4, CCDC112, KLRF1, ARF3, MAP7D1, NIBAN3, PXDN, MTR, CEP43, ZNF711, ZBTB16, DNAI7, SYT10, ARHGEF10L, ENKD1, B4GALT5, IFTAP, FAM228B, PPAN, SEMA4B, CENPW, TMEM233, SAMD5, CARD19, SERPINF2, CEP68, SGSM3, SLC27A6, TC2N, POU2AF1, SLC25A34, ITGAE, ADIPOQ, THNSL1, PPM1M, EPB41L3, FICD, KIF1A, SLC35D4, CAPN12, PTPN7, C11orf52, CHIC1, VANGL2, ERI2, CKM, FBLIM1, LDB1, PLEKHA7, CACNB4, SPRYD4, XPA, ZNF354C, TERT, ADAM12, SLC45A4, FANCA, ZNF713, MAP3K14, RGS2, CCDC69, STK35, SPC25, CCL4, NIBAN2, SGMS2, ATG7, CD79A, PIP5K1B, C18orf54, SERPINE2, NCK1, PHF12, SPP1, S100A5, DNAJB13, LMOD3, H2AC8, ZFP36L1, RARG, SLC29A1, SRM, CCDC50, ZNF177, SLC39A8, H2BC5, TIAM1, TRAPPC6B, GLIPR2, SH2D3A, FGF2, STEAP4, MGAT3, KBTBD3, SAMD13, ZNF502, SH3GL1, IZUMO4, PHGDH, SBSN, ARHGAP12, EXTL3, PDGFB, DRC11L, SLCO4C1, C2CD2, EIF3F, ABHD12, TMEM220, TCTN1, TGFBI, INSRR, DLGAP5, AGRP, KCNA2, GAA, ZNF529, RPS6KL1, MAPKAPK3, FLOT2, SIKE1, COL4A3, ST8SIA1, LYRM7, PTPN22, TWF2, MAPK9, RHOC, B3GALNT1, ADAMTS1, TIPE1, GALM, F2RL1, COL14A1, FAM43A, MMP11, FOXJ2, SH3RF1, MINDY4, AMBN, MSI1, GUCY2D, PELI2, GUCY1A1, PPP3CA, BLTP3B, UBE2C, PTBP3, ADGB, C5, ZNF541, ZMAT1, PDE1B, GPR27, CNNM4, NMUR1, MAPK7, CTDSP1, ZNF831, SFMBT2, CIMAP2, GZMK, CLRN3, RBIS, FOXF1, BPI, MAP3K5, TLE1, PDE8B, FOXD2, ADCY6, CASD1, PLAUR, CSNK1E, PPP1R15A, TBC1D4, ARID3C, NSUN3, COLGALT1, SAMD12, WDR89, TRIO, BLOC1S6, CBFB, CARNMT1, GPR157, NLN, DLST, OSR1, LRP6, FCRLA, BRIP1, REEP1, LAMP1, CCDC8, EPHB4, BCL2, CEP85L, PKIA, C20orf96, RGS14, SLC25A36, CA14, PPP1R36, HSBP1L1, AZU1, CRYBG3, PCSK1, ANKRD42, PLD2, YWHAH, AIPL1, KIAA0319L, NEIL2, CERKL, CACNA1D, FKBP11, PLPP1, NOX1, HIPK2, TYRO3, RASSF9, IGSF9B, MOB1A, SERPINB2, ZNF397, C1QTNF1, ZNF175, CREB3L1, MINDY2, MEIOC, DIAPH1, NRXN1, C11orf97, RSAD2, DENND1B, LTBP1, TPMT, CSGALNACT2, GARIN5A, RPS6KA3, TTC33, CHI3L2, PEAR1, SNX21, MAST4, HPSE2, ADRA2B, SLC46A1, GPR3, TNFRSF13C, ADA, HK2, DDAH2, PYGM, GALNT5, MMP28, LRP8, MGAT2, MYOG, CDC42EP4, ARHGAP10, TMC4, SELL, GPRC5C, ACHE, PKD2L2, LRR1, MACROH2A1, IRF8, NXN, TLCD4, SMC2, CHIT1, UPF3B, CCRL2, PDE6H, ZNF619, PLEKHG2, GPR160, RNF141, XCL1, DNAH2, NRP2, FAM171A2, DCBLD2, AP3M2, MCOLN2, PLCXD2, NEGR1, ETS1, ZGRF1, ZNF507, KCNH4, ZFYVE9, LOXL3, ZNF329, AIF1L, GJC3, MARVELD1, ENG, GABBR2, APOBEC2, HCN2, PDZD11, TMEM176B, SERPINB10, CLEC2B, PLK2, TMEM71, FAM3C, KANK2, DORIP1, BATF3, UBQLN4, SLC12A2, PRDM1, CPNE2, ADGRG6, NCOA1, STOM, DDX25, ATP7B, ZBTB21, IL4I1, ABCG1, PLK4, MPP7, RYK, PARP12, SETD6, SYP, SYNGR2, ARHGEF40, CAMK4, TRPV4, GON7, OAS2, C1R, KCNQ3, ITM2A, RORC, SCD, ZFPM2, MS4A10, SLC18A1, RAD1, GLDC, RNF207, KLF12, TPM2, KCNA3, CCDC85A, ARB2A, DNMT3A, SPTBN1, LZTS1, WIPI1, CPNE5, FITM1, GNPNAT1, GLI3, CA13, CBX7, ANXA9, HPGD, PCDHGA4, TMEM160, TMEM273, DNASE2, CATSPERH, IRF2BPL, CTLA4, SLCO3A1, CTSH, POLE2, ZNF37A, CLCA2, AFAP1, RUNDC3B, EIF4E, RBPJ, FAM171B, VPS11, CCR8, LPIN1, MYO5B, CFAP92, PPM1E, ANP32E, AHCY, LYNX1, ZNF654, MKNK2, SETDB2, GIPC2, METTL26, PBK, RNF144B, PARPBP, CALHM6, ICAM1, DNMBP, ALDH4A1, TM4SF20, ITGA9, SLC26A11, CD47, DPP10, PKM, RYBP, OGN, MRI1, UACA, ID2, HAP1, MGP, TBC1D2B, PDE4DIP, MLKL, LGR4, VSIG10, USP13, CNP, TENT5C, FAM177A1, MSR1, CAMK2B, RCN1, SIK1, LRP5, INPP5D, PLPPR3, TMEM254, ERAL1, GCA, REPS1, CTTNBP2NL, CLEC7A, TMX1, SYTL2, CLDN3, ZNF135, YIPF4, PHACTR2, SH2B2, TNS1, ROR2, AP2S1, RAB21, VASN, DBP, PGAP1, BICC1, GRAMD1B, PHF6, CUL5, PLA2G15, TTLL11, GIPC3, THTPA, ATF3, GRAMD1C, STARD8, STAP1, PLEKHA4, NT5C3A, SMPD2, GALNT1, LRRC31, APPBP2, CMKLR1, CENPF, C2CD2L, DUSP1, NAA80, IL6ST, PODXL2, LRRC9, HOXA9, SEMA4D, NCKAP1, TTK, KLHL35, H2AC6, FUT1, NIPAL4, CENPP, ACTR6, PDIA5, PACSIN3, SERPING1, GCNT4, IFT74, KANK1, NUP35, TASOR, SBK1, WDR27, MAP1A, ITGA1, FANCG, EIF4EBP3, ARHGAP9, GDNF, TCN1, ZNF518A, SLC24A5, MORN2, EPHX2, GIN1, CLMB, ENO4, PPCDC, HSD3B7, HEPH, SH2D2A, ZFP36, SPSB4, FCHSD2, RBL1, HTRA3, XXYLT1, OSGEPL1, FIGNL2, DISC1, ADGRG1, CD63, G2E3, SLC6A3, LRP11, GNB5, TGFBR3, TBC1D12, NUDCD2, MMP16, ADGRE5, TBCEL, SERPINE1, JDP2, LGALS1, LRRC8C, RNF157, ADAM22, FRMD6, RDX, ZNF394, C2orf69, SELENON, RTL5, ACP3, ADGRB2, OLR1, DZIP3, FBXW8, CNGA1, BMERB1, GNAZ, SLC1A5, FAM167A, CERS6, RAB11FIP2, ARL5A, ITGB4, MYO1B, OR1D5, SSX2IP, EPB41L2, FADD, DRC7, CFAP20DC, NUF2, LACTB2, CD69, RALGAPA1, LYL1, FANCF, LFNG, TOP2A, YBX3, CD200, ULBP1, NQO2, CIP2A, SCIMP, H2AC21, COMMD8, TMEM38B, FOXRED2, RNF128, SLC38A1, NEXN, HYAL1, ORMDL3, STX7, AKR1D1, FAIM, BEX4, POMK, BMI1, PAPLN, LGR6, MFAP2, EPHA4, GDPD5, GHDC, B4GALNT1, SCN3B, FHOD1, SLC31A1, SLC30A6, MOB3A, GPR141, PDE4C, PPARGC1B, N4BP2, PISD, CCDC68, ZNF648, BATF2, ACCS, LIN52, TIPE2, SEMA3G, RAD9B, RAD51C, HIP1, HAAO, GPR15, BBS5, NEURL1, PPFIA4, CNTNAP1, ITGAV, GATA2, CADM4, TAGAP, IFFO2, HEY1, TMEM33, S1PR1, PEG3, GRAMD1A, GPSM2, KLHL13, ACSL6, PIGH, DNAH5, ITPRIPL1, KRT25, CABLES1, HECTD2, TMC8, KCNQ5, RAB5IF, KLF10, MAPK15, DYRK3, CPNE4, ADAMTS2, SYCP2, MICU3, ABCA1, RNF43, ITGAM, MOSMO, ZC3H8, FAM133B, TJP1, CADPS2, NLRP3, FRMD4B, BMP1, VPS26A, ZNF891, ZBTB7C, NAPSA, SOD1, CPQ, JAM2, MSMO1, JAM3, NOL6, PLEKHH2, HMGCS1, IER5, DYNC2LI1, VEGFA, GNAT2, IQSEC1, MERTK, CACNA1S, SEPTIN3, C1orf74, SMIM5, ITGB3, NHSL1, CD74, CDHR5, ABCC3, SHISA7, PIK3CG, AZIN2, SULF2, TCP11, CLEC2L, MBP, ZNF268, AMMECR1, TCEA3, CTTN, TPGS2, NDRG1, UPF3A, PI4K2A, GINS1, KLHL40, ARL3, RAB32, GGCT, NUDT12, MYBL2, CERCAM, CMTM7, SDC3, ZFP82, XKRX, HYAL2, WDR35, CST7, NDRG4, HAVCR2, P2RY11, DUSP19, PEPD, CSPG4, RAB19, TSPAN6, STEAP3, ABCC1, SEPTIN1, ZDHHC14, TLR9, NOVA1, LGALS8, CFAP418, FSCN2, ANXA2, ABCA6, P2RY6, P2RX7, PLEKHA5, CCIN, ZKSCAN7, TUBA1A, PCBP2, CFAP97, C1orf216, CHI3L1, ZNF461, FCRLB, ST7, AQP5, SMIM33, PIK3C2B, PRC1, FES, ZNF770, DEPTOR, SLC6A12, RNF166, SLC25A46, XIAP, STMN1, CNPY3, KCNK13, TMX3, MROH2A, CBX3, RUFY4, SPATA1, TNFSF12, NECTIN1, ABCC2, C8orf88, DAPK1, TMEM65, TMEM81, RHNO1, FREM2, SOD3, GTF2A1, TUG1, MND1, ETNK1, EHF, CYTH3, PGLYRP1, SDC2, GPR171, IMPACT, RNH1, SGK3, CXCL9, NLRC5, OVGP1, GRHL3, RUBCNL, NREP, ZNF383, CMIP, ETV7, DBNDD1, PRXL2A, KIF14, KIFC1, INTS15, CD1B, GRTP1, TUBG2, CCDC178, HIVEP2, TRUB1, DDX60, NCKAP5L, VWA5B2, ENO3, MMAA, PTPRD, ZFP14, MTCL1, CXCR4, LIPC, SORBS3, ERO1A, ZFYVE16, PPP4R2, NINJ1, H2BC18, FMOD, ERN1, NOD1, SLC29A3, NHSL2, ZNF660, PPP2R3A, ASB9, LMNA, SPMIP7, PCP2, RAG1, CEACAM16, SEMA5A, PHTF2, GSTA4, HECW2, SLC60A1, MSRB3, CCDC134, CD83, CLEC12A, IL10RA, ARHGAP22, EFNB1, CLDND2, MAPK11, KCNK7, SH3PXD2A, GLRX, RAB40B, MAOB, PYGO1, SFXN5, SLC2A6, CDH3, CNTF, NCAPG, CAPN9, BCR, PRKG1, MARCHF3, GNAT3, SERPINA1, GATA1, INSL3, RAB3C, CACNA2D1, DENND4A, RELL1, PRRT2, LGALS3BP, GPRASP2, SEMA3F, MTHFD1L, FLRT1, ITIH2, LMO7, MYCN, AIG1, SNAPC3, CTNS, SUPT3H, RAB3IL1, S100Z, P2RX5, KBTBD4, MAPK13, TMEM64, ZNF782, TRAF4, CLIC5, FADS2, PLAG1, RSKR, OPRL1, SNX15, ANKH, TSPAN18, ARSJ, IL18, SOCS5, CCR6, PHKG1, KLHL23, MYBPC3, SPATS2L, CDC20, FAHD1, DAB2IP, PTCRA, SYS1, FNDC9, SPMIP11, HS3ST6, GDF11, GAB1, DHRS1, ID1, TSGA10, MAPK10, CALHM2, CCDC9B, DUSP3, SLC39A14, GAPT, PCP4, GMDS, SREK1IP1, ADAM15, HERC6, CPED1, BBIP1, FSD1L, IQCE, KCNRG, PDCD1LG2, UHMK1, WWC2, PDE4D, VWA1, RGS16, KBTBD11, DLG5, PLCD1, ZMAT3, FGFR1OP2, ACOT12, RASGRP4, GPR18, FURIN, VIM, LRTM2, LRRN2, DUSP18, PABPN1L, TBC1D8B, CMYA5, PGBD5, PLCG2, CD79B, IL2RA, DDX28, WSCD2, BANK1, SH2D4B, GCSAML, TRIM7, ARHGAP20, ORAI1, AGRN, SNIP1, SPTLC3, TMEM243, LRRC75A, PM20D2, IKZF2, CRIM1, KLHDC1, CYSLTR1, FANCB, ITSN1, CREB5, ZC2HC1A, CD2AP, PCSK9, CDCA5, OSBPL10, KLHL15, SPC24, STARD4, SNTB1, BLM, MPZL1, IQSEC3, S100A8, SCML2, DENND5B, SLC44A1, UMODL1, PXDC1, DPYS, RALGAPA2, TIFAB, B3GNT3, H2BC11, ZNF667, ARRDC3, CISD2, RFLNB, CNTFR, MYL5, MET, MEIKIN, PFKFB2, SP4, PLCL1, TRIM72, SIAH1, ZFHX2, MYO1E, ELMOD2, CD320, CDKN2C, SUB1, RAD51AP1, COX4I1, DDR1, GLS, LAPTM4B, PDZD4, TMEM52B, ENDOG, MED26, VASH2, PPP1R3C, SCARB1, DUOX1, ANPEP, EIF1AX, PIK3R6, PDLIM1, SLC22A5, ADAM19, RAB3D, MRC1, RAPGEF3, KCTD17, ALDH3A2, CD93, OCIAD2, TBX6, CCDC66, SEC61A1, RSBN1L, INSIG1, LRIF1, RHEX, MYEF2, FRS2, ANKRD28, BAG2, CPT1A, S1PR2, PRKAR2B, PIMREG, HOXB3, ILDR2, STYXL1, TESC, ITGA6, PCYT1B, FCMR, RITA1, TNC, RASSF1, CX3CR1, DCP2, CD44, RASSF4, PER1, SMPDL3B, THAP5, MTMR12, LEF1, USP6NL, ABLIM1, NPC1, SLC35C1, HDAC7, KRT28, SYNGAP1, APP, TMEM74, LINGO1, PHF19, FZD3, CRYBG1, RRP12, NAV3, XK, UBE2D1, ARMH3, RALGDS, RHOH, IL12RB1, PRIM1, WASF3, SNX4, SLC38A9, CRACD, GAS6, PCDH7, FAAH, CD34, SC5D, CIT, GPC4, ZNF354B, PPME1, TRPC1, KCNIP1, ADAM8, RASAL1, ASF1B, NPTXR, GPR35, MCC, MNDA, KDR, EFCAB10, FAM178B, ATP1A1, NPFF, PLN, SLC16A10, ZEB1, E2F5, ITGAD, TMOD1
Column: Table1.xlsx-bulk_cDC2_vs_tDC-Unnamed_7

Paper: PMC12606228 (part 2 of 13)
